Paper: PMC13558244
Gene lists read by software from the paper's tables and supplementary files (Rummagene). Names were converted to human gene symbols, whatever the organism studied; row order is not kept.

Column: JCTH-14-824-s011.docx-0-Target
Genes (100): ACP1 ADAMTS4 BLK AMY1A ADRA1A BRPF1 ADAMTS5 ATP12A BAX AKR1C4 BRD3 BCHE ADRA2C ADORA2A ADH5 ABCG2 ANPEP APH1A ALOX5AP BIRC5 AKR1C1 ALDH2 APEX1 ALPL BRDT ADAM17 BMX ADRB2 AKR1B10 BACE1 CA12 BRD2 ADRB1 BMP1 C5AR1 BRD4 APH1B ASAH1 ABCC8 ADA AKR1B1 AURKB ALOX15 ARG1 AMPD2 AMPD3 BCL2A1 AGPAT2 ABCB1 ABAT ACP3 BCL2 ADRA1D AXL ADORA3 AGTR1 BTK ADORA2B BAD AKT1 ADH1A AKR1C2 BACE2 ACKR3 CA1 AKR1C3 AVPR2 ACHE AR ACLY AHR AHSA1 ALDH5A1 ATP1A1 APP ALOX12 ALOX5 ADAM10 AMPD1 ACE ABCC1 AVPR1A AKR1A1 ADORA1 ACACA ALDH3A1 ADAM9 BCL2L1 ALPG ADRA2B ALK ACACB ADRA2A ADRA1B APOB AURKA ABL1 BCL2L2 BRAF ASF1A

Column: JCTH-14-824-s011.docx-0-Target_1
Genes (100): CASP7 CCND3 CA5B CNR1 CHRNA4 CHRM3 CHRNA3 CA6 CACNA1B CCNE1 CALM3 CNR2 CA5A CDK5 CDK4 CFD CASP9 CD40LG CDK3 CISD1 CDK9 CLK4 CALM1 CASP6 CD81 CA9 CDC25B CFTR CHRM2 CDK2 CACNA2D1 CA2 CA14 CCKBR CETP CHRM4 CASR CCNA2 CPT2 CASP2 CMA1 CLK1 COMT CCR5 CENPE CLK2 CES2 CCNB3 CHEK2 CES1 COL3A1 CCNT1 CHRNB2 CHRNA2 CDC25A CBR1 CLDN4 CD38 CA7 CPT1A CCR8 CRHR1 CACNA1C CDC7 CCNA1 CCND2 CREBBP CA3 CAMK2B CHEK1 CLK3 CAV1 CHRNB4 CCR1 COQ8B CASP1 CA13 CCNE2 CHRM1 CDKN1A CDC45 CPT1B CDK5R1 CDK8 CPA1 CAMKK2 CCND1 CCNB1 CCR3 CDK1 CCNC CHRNA7 CCNB2 CDK6 CAPN1 CASP3 CHUK CASP8 CA4 CALCRL

Column: JCTH-14-824-s011.docx-0-Target_2
Genes (100): CYP51A1 DRD2 E2F2 EGFR CTRB1 E2F1 EGLN1 DAPK1 EIF2AK2 ERBB2 ELOVL6 F3 DCAF5 ECE1 EDNRA F10 CYP1A1 DHFR CYP11B1 DIO1 F2 EPHA1 CSNK2A2 CTSG CYP11B2 ERBB3 CYP1A2 DYRK1A CXCR2 DUOX2 EPHX2 EPHX1 CYP19A1 ESR2 CYP2C19 ERN1 DYRK2 ELANE CXCL8 CXCL11 CYP1B1 EIF6 DPP7 EPHA3 DNMT1 EEF2K CSNK1G1 CYP2C9 CSNK1A1 EPHA5 CYP3A4 CTSV DGAT1 DCK EP300 CTSH ESRRB DRD3 CTSK EPHB2 CXCL2 DRD1 F2R CSNK2A1 DCTPP1 ELK1 CTSD CTSL ESRRA CTSB CYP24A1 CSNK1G2 CXCR1 DYRK1B CXCL10 DPP8 DRD4 CSK CYP17A1 CTSS CTRC DAGLA DUSP3 CRP CYP26B1 CYP26A1 EPHA2 EPHA6 EPHB4 DPP4 DPP9 DBF4 CSNK1D F13A1 CYP2A6 EPHA4 CSF1R EPHB3 DAO ESR1

Column: JCTH-14-824-s011.docx-0-Target_3
Genes (100): GLRA1 FFAR4 HMGCR FABP5 GLI2 GABRA3 FFAR1 GRK3 FOS FABP4 FCER2 HDAC11 FABP2 FGFR1 HDAC4 HDAC2 HLCS HDAC3 F7 GSTK1 GRM2 FKBP1A HNF4A GYS1 GSTM2 HCAR2 FADS1 FPR2 GRIK2 GCG GABRA5 FLT1 FNTA FUT4 FLT4 GABRB3 GRIN2A GLO1 FLT3 FDFT1 GPR84 G6PD FUT7 GSK3A GPR35 GABRG2 GRK2 HDAC6 HAO2 GIPR FASN GABRB2 HDAC5 HK2 FABP1 FGFR2 GABRA2 GRM4 GCK HDAC7 GPR88 GBA1 FYN GRM5 GRIA2 GJA1 GUSB GCGR GPBAR1 HDAC1 GABRA1 GRK6 HIF1A FABP3 HDAC10 GRIK1 GRM1 FAP HCRTR2 FGR GSR HDAC9 HAS2 HCK GSK3B FTO GABBR1 FAAH HMOX1 HAO1 FOLH1 GSTM1 GLI1 GPR18 FNTB GRIN2B HDAC8 GPR55 HCRTR1 GRIN1

Column: JCTH-14-824-s011.docx-0-Target_4
Genes (100): HSP90AB1 KLK1 KCNK3 IL6 IKBKG IGFBP3 HSPA5 IGF2 IL1B KDM4A IL1A LRRK2 JAK1 IKBKE LTB4R IL10 ITGB7 LIPE KLK2 ITGA4 KCNJ6 ICAM1 IKBKB KCNA5 LIPG KDM2A HSD11B2 LPAR3 ITGAV HSD17B3 LGMN KDR LIMK1 HSPB1 JAK3 JAK2 HRH3 LIMK2 LTA4H HSP90AA1 KIF11 KEAP1 HSD17B14 ITGB3 IDH1 IFNG KCNA3 KCNB1 HTR2A HTR2B ITGB1 IL6ST ITGB2 HSD11B1 KCNJ3 ILK KIT JUN HTR2C KDM5C LIPC HSP90B1 LNPEP IMPDH2 ITGAL KCNMA1 ITK HSF1 IARS1 HPGDS LCK KDM1A HSPA1A LSS HRH4 INSR IDO1 HTR1A IRF1 LPAR2 ITGA2B KCNH2 HTR7 LACTBL1 IL2 HSD17B1 IMPDH1 HTR6 LPAR1 IGF1R KDM4C KDM5A LDHA LDHB KDM4E KHK HPRT1 ITGB5 IRAK4 HSD17B2

Column: JCTH-14-824-s011.docx-0-Target_5
Genes (100): NR1I3 NR0B2 MMP8 NPY5R MMEL1 NR4A1 MAP2K1 NCOR2 MC1R MMP2 MAPK9 MGLL LYN NPBWR1 MMP9 MIF MAPK8 NOS2 MC4R MAPT NCOA2 MTNR1A MMP10 NCOA1 NAE1 MET MERTK MGAM NKX3-1 NTRK2 MAPK3 NQO1 METAP2 MKNK2 NFKBIA MAP3K14 NTSR1 MAPKAPK2 NR5A1 MAPK10 MMP3 MCL1 MME NR1H4 NFE2L2 NEK1 MAPK1 NOTUM METAP1 NOS3 MTTP MPO MAP4K4 NR1H3 MTNR1B NTRK1 MYLK MAP3K20 NQO2 MMP16 MAOB MALT1 NCF1 NR1I2 MYC MAOA NTRK3 NOX4 MMP13 NPEPPS MDH2 MMP14 MPEG1 LYZ NOS1 NEK2 MB MMP7 MDM2 NEK6 MAPK14 NFKB1 NAT1 MC5R NAMPT NCOR1 NR3C1 MAP2 NAAA MDM4 NR3C2 NPC1L1 NR1H2 MAP3K8 MPG NCSTN MAPK11 MMP1 MMP12 MTOR

Column: JCTH-14-824-s011.docx-0-Target_7; JCTH-14-824-s011.docx-0-NO_7
Genes (100): PIN1 PGR PON1 P2RX3 PDK1 PBRM1 PKM PIK3CD PDE10A PPM1B PRKAB1 PDE4A PLAU PRKCB PDE2A PPARD PARP3 PLA2G1B PIK3R1 PDCD4 PDE5A PDF PHF8 PLA2G4A PLK1 PREP OPRM1 PDE1B NUAK1 PARP10 PDE4C POLA1 PDGFRA PRKCD PDE3A PLEC PCOLCE PRKAG1 PDE11A PRKAA2 OLR1 PAK4 PIM1 PITRM1 PPP1CC OXTR PRCP PDE4B PARP2 PLK4 PDE1C PPARG PIM3 OPRD1 PLAA PDE9A P2RX7 OGA PAM PRKACA PDE7A PLG PABPC1 PLCG1 PLA2G10 PPIA PLAUR PLA2G4B PGF PIK3CG PCNA POLB PLA2G5 PFKFB3 PPARA PLA2G2A PDE4D PIK3CA PGD OXER1 PLA2G7 PLD1 PDE3B OPRK1 PDE1A PIM2 PKIA PARP1 PDGFRB OPRL1 PORCN PLAT PKN1 PIK3CB PCSK7 ODC1 PDPK1 PRKCA P2RY12 PI4KB

Column: JCTH-14-824-s011.docx-0-Target_8
Genes (100): PTGER4 SELP PTP4A3 PSENEN ROCK2 PRKDC PTPN6 RARA SLC10A1 RPS6KA3 RNASEH1 QPCT RASSF1 PTGDR SGK1 SELE PTGER3 PRKCQ PYGL RUNX2 PTPN1 PTPRF PTPN11 SCN5A PRKCE QPCTL SERPINE1 PTGS1 RARB REN PTPN22 PTPN9 SCN2A RARG RCE1 PTPN2 SELL PTGER1 PRMT3 PRKCZ QDPR PTGFR RXRB S1PR3 PRKD1 PTGER2 SIGMAR1 RXRA SF3B3 PSEN2 PSMB2 PRKCH SCD SCN10A RORC RXRG RASA1 RELA PTGES2 PTPN7 PTPRC RPS6KA5 PTPRS SHH RPS6KA1 SIRT1 RPS6KB1 ROS1 PSMD3 PTGIS PSMB5 SIRT2 SERPINA6 PTAFR PRKCG PTGIR PTK2B PTGS2 RB1 RBP4 SAE1 RASGRP3 PSMB1 SHBG RORA PTGDR2 S1PR4 SCN9A PTK6 S1PR1 PTPN13 RET PYGM PTGES PRSS1 ROCK1 RUNX1T1 RAF1 PTK2 PSEN1

Column: JCTH-14-824-s011.docx-0-Target_9
Genes (100): SRC SQLE TGM2 TKT VEGFA TBXAS1 TBK1 UBA2 YWHAG SLC6A9 THRB SLC6A3 WEE1 TGFB1 VDR SRD5A2 TYK2 SLC1A1 TACR3 SOD1 SLC22A12 TGM1 SYK YES1 UGT2B7 SOAT1 TUBB3 STAT3 SLC9A1 TP53 SLC2A4 VCP VCAM1 TAS2R31 TRPA1 TOP1 WNT3A SLC6A2 UGCG STS TRPM8 TTR TNKS2 SLC6A4 TSPO TOP2A THRA TUBB1 SPP1 TYRO3 TACR2 SLC2A1 SLC10A2 TRPC6 TDP1 SRD5A1 SLC27A1 SLC6A1 SLC29A1 TRPV3 SLC5A1 TRPC3 TGFBR2 TBXA2R SREBF2 TYR TERT SMO TLR4 TRPV1 TTL SLC2A2 ST3GAL3 TNKS TXK XPO1 ST6GAL1 TACR1 TNF TRHR STAT5B SSTR3 XDH SOAT2 TYMS SLC5A2 SLC13A5 TLR9 TDO2 TTK SLC22A6 TEK SLC16A1 TYMP THBD SLC2A3 SMYD2 STAT1 TAAR1 TGFBR1

Column: JCTH-14-824-s012.docx-0-Target
Genes (79): ASAH1 BCHE ACACB ADRA2B BRAF BAX ADRB2 ADAMTS4 ALDH3A1 ALDH5A1 ACKR3 AHSA1 AKT1 BRD4 AKR1C2 ADRA2A APOB AVPR1A ADORA2A ACE ABCC1 BACE1 ADRB1 AKR1B10 AKR1C4 AGTR1 AKR1C3 ABL1 ALOX15 ATP1A1 ACACA AKR1A1 ADA AKR1B1 ADH5 ALK ACP3 AKR1C1 ALPL BLK AMPD2 AHR ACLY ABCG2 ALDH2 ACHE BAD ADAM9 BACE2 AMPD3 BCL2 BCL2A1 AMPD1 ADORA1 ADH1A ABCC8 ADAM10 ARG1 AMY1A AR AURKA BRDT ABAT AGPAT2 ALOX5 ALOX5AP ABCB1 BIRC5 ADRA2C AVPR2 APH1B ADAM17 BMP1 ADRA1B ACP1 AXL APP ALOX12 ADORA3

Column: JCTH-14-824-s012.docx-0-Target_1
Genes (79): CCNB1 CSNK2A1 CLK2 CASP1 CCND1 CASP6 CCNB3 CDK1 CSNK1A1 CASP8 CD81 CPT1B CAV1 CDK9 CASR CLDN4 CA14 CASP7 CRP CHEK2 CTRC CDK4 CHUK CA5B CHRNA7 COMT CFD CASP3 CCR3 CES2 CASP2 CCR1 CSF1R CPT2 CCR5 CPA1 CENPE BTK CASP9 CDK8 CDC45 CRHR1 CACNA2D1 CLK1 CA4 CDK5 CA6 CETP CPT1A CHRM3 CA5A CDK5R1 CACNA1C CDK6 CHEK1 CHRNA4 CFTR CALM1 COQ8B CHRNA3 CDK2 CES1 CCR8 CDKN1A CA1 CD40LG CMA1 COL3A1 CA12 CAMKK2 CNR2 CISD1 CA2 CACNA1B CREBBP BRPF1 CNR1 CCND3 CLK4

Column: JCTH-14-824-s012.docx-0-Target_2
Genes (79): DHFR ELOVL6 DYRK1A CXCL10 F13A1 EGFR CYP51A1 CTSB EIF2AK2 DGAT1 DRD4 DIO1 CYP11B1 CXCL11 DAPK1 EIF6 CYP2C19 CYP1A1 FADS1 CTSL F7 EPHB4 EPHB2 FASN ESRRA FFAR1 CXCL8 CYP17A1 CXCR1 CXCR2 DRD1 DPP9 FABP2 F2 DPP4 ESR1 CTSS F2R EPHX1 E2F1 DAO DRD2 ERN1 FDFT1 DRD3 CYP19A1 ERBB2 ESR2 F3 DNMT1 EDNRA ECE1 FAAH FABP1 CYP2A6 CYP24A1 F10 E2F2 EPHX2 FABP3 DAGLA CYP11B2 CTSD EGLN1 CTSK FABP4 CYP1B1 CTSH ELANE CYP3A4 CYP2C9 CXCL2 DYRK1B ERBB3 CYP1A2 CTSG EP300 EPHA1 EPHA2

Column: JCTH-14-824-s012.docx-0-Target_3
Genes (79): FUT4 HK2 HAO2 HDAC6 GABRA3 GCGR GPR84 HDAC10 HPGDS FOS GCK HNF4A GABRG2 GIPR HIF1A GSK3A HSD17B2 HSD17B14 GLRA1 FFAR4 HMOX1 GPBAR1 FPR2 GRIN1 GSK3B GRK2 HSP90AA1 GSTM2 GABBR1 GLI2 FLT1 HDAC9 GCG HDAC3 FLT4 GRM1 GLI1 HPRT1 GSR HSD11B2 HCK FUT7 GABRA2 HSD17B3 GSTM1 G6PD GRM2 HSD11B1 GRIK2 HLCS GJA1 GYS1 HDAC1 GSTK1 HDAC8 FGFR1 HRH3 HCRTR2 GRIN2A FGR FTO GLO1 FLT3 GRM5 HAO1 HSD17B1 HMGCR GRIA2 GABRA1 FOLH1 FGFR2 HDAC2 GABRB3 HCAR2 HSF1 GPR55 GRIN2B GUSB FYN

Column: JCTH-14-824-s012.docx-0-Target_4
Genes (79): LDHB LIMK1 ITGB2 ITK IRAK4 IMPDH2 KDM1A ICAM1 MAOA IRF1 KCNA5 LRRK2 LTA4H KIT LIPC IL1B IL6ST HSPA5 HSPA1A IL6 HTR2A HTR1A IKBKE LDHA KDM5C HSP90B1 ITGA2B IMPDH1 LTB4R KCNJ6 LCK LYZ HTR7 ITGB1 LIMK2 ILK KCNMA1 KCNK3 LIPG HSP90AB1 IKBKB IARS1 ITGAL MAOB HTR2B JAK1 JAK2 JUN ITGB3 IKBKG JAK3 IFNG LSS IL2 KLK1 KCNH2 HSPB1 KCNA3 HTR2C IGFBP3 ITGAV INSR KDR LNPEP KIF11 IDH1 IDO1 LYN LPAR1 MALT1 IGF1R ITGB7 IGF2 ITGA4 IL10 KEAP1 KHK IL1A LIPE

Column: JCTH-14-824-s012.docx-0-Target_5
Genes (79): MAP2K1 NAE1 NR1I3 MAPK1 NCOR1 MAP4K4 MIF MAP3K20 NOS2 NR3C2 NR4A1 NEK2 MC5R MYC MMP7 MPO MGLL MMP16 NQO2 MERTK MAPK10 MMP12 MCL1 MTTP MMP1 MAP3K8 NAMPT MET MAPK9 MMP14 NR5A1 NR1H3 MB NCSTN MC4R NFE2L2 NTRK1 NQO1 NOX4 MDM2 MDH2 MTNR1A MC1R MMP3 NAAA MTOR MPG NAT1 NOS3 MTNR1B NR0B2 MMP10 NCOA1 NCF1 NFKBIA NFKB1 NEK6 MPEG1 NR1I2 NR1H4 MME MAPKAPK2 MAPK14 MAP3K14 NEK1 MAPK3 NPC1L1 NPEPPS MMP2 MAPT NR3C1 MYLK NOS1 NR1H2 MAPK8 MDM4 MMP13 NCOA2 MMP9

Column: JCTH-14-824-s012.docx-0-Target_6
Genes (79): PI4KB PLK4 PGF PLA2G5 PDE5A PIM1 PRKAG1 PDF P2RX7 PIN1 PLAA PLA2G7 PLA2G4A PLEC PDE9A PLCG1 OXER1 PIM3 PIK3CD PPARD OGA PKM PDGFRB OPRM1 PRKACA PAM PRKCH P2RY12 PDE11A PRCP PPARA PLA2G2A PCNA PCOLCE PREP PLAU PDGFRA PLA2G1B PRKCD PIK3CA PRKAB1 ODC1 PDE1C PARP1 PBRM1 PCSK7 PDE2A PABPC1 PORCN PRKCE PGR OPRD1 PPM1B PITRM1 PDE4A NUAK1 PIK3CB PRKAA2 PGD PPP1CC POLA1 PDE1A PDE3B PLAUR PDE3A PDK1 PPARG PIK3R1 PRKCG PLG PDPK1 PLD1 NTRK3 PFKFB3 OLR1 PIK3CG PDE4D NTRK2 PON1

Column: JCTH-14-824-s012.docx-0-Target_7
Genes (79): SHBG PTPN2 PSEN1 RB1 PTPN11 ROCK2 SLC10A2 PTGER3 RXRB RASSF1 SLC10A1 SF3B3 RBP4 RPS6KA3 ROCK1 RARA SERPINA6 PSEN2 RUNX1T1 SCN9A SIRT1 RXRG PTGDR2 PTGS2 PTGIS RARG SIGMAR1 RORC RAF1 PTGES SLC16A1 RARB PTPN13 SIRT2 SCN2A SGK1 PTAFR PRKCQ PTPN22 SHH RPS6KB1 PRSS1 PTK2 PSENEN RELA RCE1 SCN5A RUNX2 QPCT RXRA PTPRC RPS6KA1 SELE PRKD1 PYGL PTGS1 SLC13A5 PRKDC QDPR PTPRF REN PRKCZ PTGER4 PRMT3 SCD PTGES2 RET SERPINE1 PTK2B RASA1 PYGM SELP PTPN1 RASGRP3 RORA S1PR1 PTPN6 S1PR3 PTGDR

Column: JCTH-14-824-s012.docx-0-Target_8
Genes (76): THRB TERT SLC1A1 SOAT1 TGFBR2 TGFB1 SLC2A2 TOP1 TYR STAT3 STAT1 TBK1 TNF SLC2A4 TLR9 SMYD2 WNT3A STS SLC5A2 SLC9A1 SLC6A4 TACR3 TDP1 TNKS2 SLC29A1 SLC5A1 SRD5A2 ST3GAL3 TYMP TEK VCP TBXAS1 WEE1 SLC2A1 THRA VDR TRPC3 SRC UGT2B7 STAT5B SLC6A2 TYK2 SPP1 TRPV3 XDH TGFBR1 UBA2 SLC6A3 TGM2 TUBB3 TRHR SYK SOD1 SREBF2 TYMS TBXA2R TGM1 SLC27A1 SLC6A9 TRPC6 TRPV1 TUBB1 TLR4 THBD YES1 VEGFA TSPO TTR TXK TKT SMO SOAT2 VCAM1 TRPA1 TP53 TDO2

Column: JCTH-14-824-s013.docx-0-Target
Genes (8): ACE CAV1 ABL1 APP BCL2 AKT1 CASP3 CASP8

Column: JCTH-14-824-s013.docx-0-Target_1
Genes (8): CDKN1A EP300 CXCL8 ERBB2 EGFR CREBBP ESR1 CCND1

Column: JCTH-14-824-s013.docx-0-Target_2
Genes (8): HSP90AA1 GSK3B HIF1A ICAM1 HSP90AB1 FYN FOS HDAC1

Column: JCTH-14-824-s013.docx-0-Target_3
Genes (8): IGF1R JAK2 IL1B IL2 IL6 IL10 IFNG IL1A

Column: JCTH-14-824-s013.docx-0-Target_4
Genes (8): MAPK14 MAPK1 JUN LYN KDR MAPK3 MCL1 KIT

Column: JCTH-14-824-s013.docx-0-Target_5
Genes (8): MMP9 NFKB1 NR3C1 MMP2 MTOR NFKBIA MYC MDM2

Column: JCTH-14-824-s013.docx-0-Target_6
Genes (8): PIK3CA PTGS2 PPARG PIK3R1 PARP1 PRKACA PTPRC PPARA

Column: JCTH-14-824-s013.docx-0-Target_7
Genes (8): SIRT1 STAT3 TLR4 RELA TNF SRC TGFB1 STAT1

Column: JCTH-14-824-s014.docx-0-Target
Genes (17): ABCC1 ABCG2 BAD ADORA1 BAX AKR1B1 ADORA2A ACHE BACE1 AR ADORA3 ABL1 ABCB1 AKR1C3 APP AKT1 ALOX5

Column: JCTH-14-824-s014.docx-0-Target_1
Genes (17): BCL2 CACNA1C CA1 CASP3 CDK1 CASP8 CDK4 CALM1 CA4 CDK6 BRAF CASP9 CA2 CDK2 CCND1 CDKN1A CA12

Column: JCTH-14-824-s014.docx-0-Target_2
Genes (17): CHEK1 F2 CXCL8 EGFR CYP19A1 E2F2 FGFR1 ESR2 CHUK CSNK2A1 E2F1 ERBB2 FLT3 ESR1 CYP1B1 EP300 CREBBP

Column: JCTH-14-824-s014.docx-0-Target_3
Genes (17): HDAC1 GSK3B HSP90AA1 IGF1R IL10 HMGCR IL1A GRM5 ICAM1 HSD17B1 HSP90AB1 IL1B HSD11B1 IFNG IKBKG FOS IKBKB

Column: JCTH-14-824-s014.docx-0-Target_4
Genes (17): KIT MAPK1 IRAK4 INSR MAP2K1 ITGB1 IL6 JUN JAK1 MAPK14 LCK KDR ITGB3 JAK2 JAK3 MAOA MAOB

Column: JCTH-14-824-s014.docx-0-Target_5
Genes (17): MAPK8 NCOA2 MMP2 MMP1 MMP3 MMP9 MCL1 MET NOS2 MDM2 MYC NFKB1 MAPK3 NFKBIA MTOR MAPK9 MMP13

Column: JCTH-14-824-s014.docx-0-Target_6
Genes (17): PPARA NOX4 PIK3CA PDGFRA PARP1 PLA2G1B PIK3CG PDGFRB NOS3 PLA2G4A PLCG1 PIK3CB PIK3R1 PIM1 PIK3CD PGR PDPK1

Column: JCTH-14-824-s014.docx-0-Target_7
Genes (17): PPP1CC PTPN11 RPS6KB1 RXRA PPARG RB1 PRKCG ROCK1 PTGS1 PRKCD PTK2 PRKACA RELA RAF1 ROCK2 PTPN1 PTGS2

Column: JCTH-14-824-s014.docx-0-Target_8
Genes (14): TNF TERT STAT1 TP53 SYK TBK1 XDH TLR4 TYK2 STAT3 TGFBR2 TGFBR1 SRC TGFB1

Column: JCTH-14-824-s015.docx-0-Target
Genes (111): ACE2 BDKRB1 APP CA1 CA14 CA5A AGTR2 ADORA2B CA3 AMPD3 ACE ADORA3 ALOX12 BCHE AURKA ALDH2 CACNA1B BRD4 ATAD2 AHR AXL ABCC1 CA12 ABAT CA7 AKR1B1 AKR1C1 C3AR1 AURKB ADAM17 ADAM9 ACER2 CA4 BACE1 ADORA2A ADRA1A ABHD12 ABCB1 AKR1A1 BCL2A1 ABCC5 BRD2 ADRA2B AGTR1 BAD ALK ADRA2C AMPD1 ALB CACNA1H BLK ACHE AKR1C4 APH1A ABHD6 AKR1C2 ADRB3 AVPR2 CA13 CA9 BRD3 ADRA1B ADRA2A BIRC3 C5AR1 ADRB1 CACNA2D1 ALOX5AP BIRC2 BMP1 AVPR1A ACACB ACP1 ABCC9 APEX1 BTK ASAH1 ADAMTS4 ATP12A AKT1 AKT2 CA2 ABCG2 CACNA2D2 BACE2 BRAF AAK1 APH1B BHMT AGPAT2 AURKC ALOX5 ABCC8 BCL2L1 ADAMTS5 ACACA ACKR3 ADRB2 AR CA6 ALOX15 ABHD16A AKR1C3 BCL2L2 ABL1 ADORA1 ADRA1D AKR1B10 ANPEP AMPD2 BCL2

Column: JCTH-14-824-s015.docx-0-Target_1
Genes (111): CES2 CDC42BPA CARM1 CREBBP CHRNE CCNA2 CCNB1 CSNK1D CCR8 CCNC CASP9 CAPNS1 CCND2 CCR4 CDK9 CASP2 CCKBR CD81 CFD CDK5 CCKAR CAMK2B CELA1 CASP8 CASP6 CHRM4 CSNK1E CHEK1 CCR5 CDC7 CCNA1 CDK6 CDK2 CASR CBX4 CRHR1 CMA1 CTRC CDK17 CPT2 CAMK4 CDC45 CDK3 CSNK1G1 CDC25A CPA3 CCNB2 CAMK2A CES1 CHRNB3 CDK18 CHRM1 CLK1 CCR1 CDK8 CALCRL CTSA CSNK1G2 CASP10 CSNK1A1 CCNH CBX7 CDK5R1 CCND1 CAMK1 CDK7 CDC25B CASP7 CPB2 CCNB3 CDC25C CASP1 CAPN1 CAMKK1 CHRNA7 CTNNB1 CNR1 CAMKK2 CCNE1 CDK4 CDC42 CCND3 CHRM2 CASP3 CAMK1D CDK16 CAMK2G CCNE2 CCR9 CPT1B CNR2 CFB CERT1 CHRM3 CALM1 CPA1 CETP CPB1 CCR2 CPT1A CSNK2A2 CCNT1 CCR3 CHRM5 CSF1R CAPN2 CHRNA3 CDK1 CAMK2D CSNK2A1 CASP4

Column: JCTH-14-824-s015.docx-0-Target_2
Genes (111): EPHA6 CYP26B1 ENPEP EHMT2 ESR1 CTSC CXCR2 EPHB4 CTSE EPHB3 CYP17A1 EPHA3 CYP27B1 CYP11B1 DNM1 F2R ECE1 DUSP3 DPP4 F2 CTSH FABP1 EIF4A1 CTSD F11 CXCR3 ERAP2 EPHA1 DRD5 DNMT1 DNMT3B ERN1 EPHA7 CYP11B2 DDR2 EPHA4 EPHA5 CTSL DNMT3A CYP3A4 CTSK DPP7 DHODH CTSF DPEP1 CYP24A1 CTSV DRD3 EPHX1 ENPP2 CYP2D6 CYP2C9 EP300 EGLN1 EHMT1 EPHA2 DPP8 EPHB1 DNPEP EPHB6 CXCR1 CTSB CYP2C19 DSTYK EIF2AK2 ELANE EPHA8 EZH2 EBP CYP19A1 ESRRA CTSS EPHB2 CTSG DHCR7 DRD2 FABP2 DAPK3 CYP51A1 DAPK1 FAAH EGLN3 DYRK1B DLG4 CYP1B1 DOT1L ERAP1 F9 CYSLTR1 DRD1 DAGLB CYSLTR2 DRD4 EGFR DHFR DAGLA ERBB2 DAO DYRK1A DBF4 DPP9 EZH1 DNTT CYP26A1 F10 CXCR4 EDNRB DGAT1 EPHX2 ESR2 EDNRA

Column: JCTH-14-824-s015.docx-0-Target_3
Genes (111): GPR35 FFAR2 HCRTR1 HDAC3 HAGH HLA-A GNPAT GRM2 GLS GPR174 GCK GABRA5 GIPR HIF1A GRM5 GRIN1 GPR119 GNRHR HCAR2 GBA2 HDAC4 GRM8 FAP GSK3B FABP4 FLT4 GSK3A GABRA6 GRK2 GRIK3 FLT1 GCGR GABRB3 GRM3 GALR2 GLUL GZMB HDAC5 GRIK5 GRIA4 GRM1 FASN GSTP1 GRM4 GABRA1 FOLH1 GABBR2 GABRA2 HDAC6 FFAR1 HIPK4 GRM6 HCK FNTA GLRA1 HLA-DRB1 FFAR4 GRK6 GART GCG FCER2 GRIN2B FDFT1 FKBP1A FPR2 GRIK1 GBA1 HDAC1 FLT3 G6PD GLO1 GRIK2 HAO1 HCAR3 GPR142 GYS1 HCRTR2 GRB2 GABRB2 HDAC8 GPBAR1 HDAC2 FABP3 FYN GRIA1 FABP5 HDAC11 GAK FKBP5 GHSR GSTK1 GPR55 GABRA3 GPR34 GRIA2 GALK1 GALR1 HDAC10 HGFAC FGFR1 H1-0 FPR1 FURIN GRM7 GABBR1 FOS GCLC FUCA1 GABRR1 GLP1R GABRG2

Column: JCTH-14-824-s015.docx-0-Target_4
Genes (111): HPRT1 ITGA5 KDM4C KDM4A KIF11 HSD11B1 HSD3B2 KISS1R KDM5C HMGCR HRH2 KCNK2 ITGB3 INCENP HMOX1 KCNA3 KMT2A IL6 HSD11B2 KARS1 JUN ITK KMO ITGB7 ICMT IDH1 HSD17B1 HTR1F LCK HNF4A ITGB5 KIT KCNK3 HSP90AA1 IMPDH2 ITGB6 HTR2A ITGA2 KDM2B KCNH2 HTR1B HUNK KDR KLK3 KDM4E IDO1 HSD17B7 IL1B KDM4B ILK HTR3A KAT2B IGF1R KCNQ1 JAK1 HSP90AB1 KDM4D HSPA1A KCNA5 HPSE KDM2A ITGA2B HTR7 HSD17B2 HLA-DRB3 INSR JAK2 ITGB1 KLKB1 KDM5A CILK1 KEAP1 JAK3 KDM1A HTR6 IDE IKBKB HTR1D HTR5A HRH1 IMPDH1 HPGD HTR1A KCNN1 LANCL2 LAP3 HRAS KDM6B ITGAV KCNK9 KDM5B HTR2C KLK1 ITGB2 IKBKE INMT HRH3 KMT5A KCNN4 ITGAL IL6ST HTR2B LDHA HSD17B3 HPGDS IRAK4 KCNN3 KDM7A ICAM1 ITGA4 KCNJ1

Column: JCTH-14-824-s015.docx-0-Target_5
Genes (110): MAP4K2 MPO MMP14 LPAR3 MAP3K19 MC1R MERTK MAPKAPK5 MAPK1 LIMK1 MYLK MMP10 MPL METAP2 LIMK2 MAP3K14 MAP2K1 MAOB MARK1 MGLL MAP3K8 MMP7 MALT1 MAPK8 MAST1 LPAR2 MLNR MCL1 LDHB LIPE MCHR1 MAP3K12 MMP9 MMP1 MST1R MLX MAPK3 MAP2K6 NCOR1 MAP3K10 MAPK11 LPAR6 MAPK15 LIPG MTNR1B MAPKAPK2 LNPEP MTNR1A MAPK14 MARK3 MAP3K3 MAP3K11 MAOA MAPK10 MAP3K13 METAP1 NAAA MAP2K2 MAST3 MPEG1 LYPLA1 MDM2 MAP2K3 MYLK2 MAP3K5 MAP2 LTB4R MTAP NEK2 LPAR1 MMP12 MTOR MAP3K15 LPAR4 MMP2 LRRK2 MC4R LDLR MAP2K4 MAP3K1 MAP3K9 MME MMEL1 MAP2K7 LTA4H MMP8 MAPK9 NAMPT NCOR2 LYN LYPLA2 MIF MKNK2 MARK2 MDM4 MMP13 LPAR5 MAPK7 MAP3K20 MC5R MAGI3 MPG NCSTN MMP3 NAE1 MAP3K7 MET MC3R MAP3K2 MAPT

Column: JCTH-14-824-s015.docx-0-Target_6
Genes (111): PLA2G1B PHLPP1 PI4KA PIK3C3 PARP2 PARP15 PGGT1B PGK1 NR3C1 PDE4C P2RY12 NR1H2 NPC1L1 PI4KB PDE5A P2RY1 PFKFB3 NUAK1 NR1I3 OPRK1 PDE3B PDE1C PDE4A PLA2G10 NR1H4 PBRM1 NFKB1 PCSK6 PDE6C PDE1A OXTR NTRK2 PARP3 PIP5K1A PGC PDE4D NOTUM NR1H3 NEK6 PDGFRB NOS1 PIP4K2B PGR PDK1 NTRK1 PDE3A PER2 NPFFR1 PIK3CD PDE11A NPPA OPRM1 PAK1 PKM NPFFR2 PIM2 PDE7A PKN1 PDGFRA PAM PIK3CG PDE10A PEPD PARP1 PAOX NOX4 P2RY10 PABPC1 PHKG2 PDE9A NMBR PDE6D PIK3CB NTRK3 NRP1 PDF NNMT PDE2A NR1I2 PHF8 PHKG1 NPY1R NR3C2 PIN1 P2RX7 OPRD1 PIK3CA PLA2G2A NOS3 PGA5 NPY5R PIM3 PDE4B OXER1 NOS2 PDE8B PKN2 NR0B2 PIM1 PDYN PDE6A NTSR2 PDPK1 P2RX3 PIK3R1 NMT1 OXSR1 NLK NTSR1 NPY4R NQO1

Column: JCTH-14-824-s015.docx-0-Target_7
Genes (111): PLA2G5 PTGS1 PTPRA PTPN2 PLK4 PTGES RORB PRKCD PRKCG PLK2 PRKCH RAMP1 QPCT PRCP RAPGEF4 PRKCB PSMB2 REN PSMB8 PYGL PREP PTGIS PYGM RET PTAFR PTK2B PLA2G2D PTGER3 QRFPR PSEN2 PPP2R5A PLA2G2C PTPN11 PSMB5 PRP4K PRKAB1 PRMT3 RBP4 PTGER1 PPP1CC PRLR PSENEN PLA2G7 RIOK3 PTGES2 PTGFR PSMB9 PRKD3 PTGIR RNPEP PRKAA2 PSEN1 RORA RIPK2 PLCG1 PNP PRKDC PRKAG1 PRKCE PPARD PTPN1 RASGRP3 RASGRP1 ROCK2 PTPN7 PTPN9 PPARA RARB RHOA PLAUR PRSS1 RARA PRF1 RARG PTK6 PPP5C POLA1 PSMB1 PLAU PTPRC PPM1B RELA ROCK1 POLB PRKCA RCE1 PTGS2 PLA2G4A PLEC PTPRB PTPRS PTK2 PTPN6 RORC PTPN12 PPARG PLA2G4B PTPN22 PTGER2 PTGDR PRMT1 PTGER4 RIOK1 PLK1 PRKCQ PTGDR2 PLG RGS4 PRMT5 PPIA PTPRF

Column: JCTH-14-824-s015.docx-0-Target_8
Genes (111): RXRG STAT3 SHH SIK3 SLC6A5 SCD TNFRSF10A TAS1R3 SSTR3 SLC6A2 SSTR2 TACR1 SLC6A13 TH SAE1 SLC18A2 S1PR4 SLC16A1 RPS6KB2 SCD5 SBK1 SLC22A2 SLC6A1 SELL SRC SLC6A12 SLC22A1 SIK1 RXRB SLC18A3 SCN9A S1PR3 ST3GAL1 RRM1 SELE TOP1 SPHK1 SHBG SLC47A1 RPS6KB1 SLC1A3 TACR3 SLC10A1 SLCO1B1 TNNC1 STAT5A SIRT2 RPS6KA4 SGK1 SOAT1 SCN10A SLC10A2 TBXAS1 SLC6A4 SLC25A20 THRA TAAR1 SLC5A2 SELP SLC15A1 SLC22A6 SMPD2 TNK2 TERT SLC1A1 SERPINA6 STS SLC6A7 SLC8A1 STAT5B TNIK SMO SIRT1 SIK2 RPS6KA3 SERPINE1 TACR2 ROS1 SCN5A RPS6KA1 SRD5A2 SSTR1 THRB SIGMAR1 SF3B3 SLC5A4 SCARB1 SSTR4 S1PR1 SYK SSTR5 TBXA2R SPHK2 SETDB1 SLC6A3 SLC6A11 TGFBR1 SLC6A9 TK2 SLC5A1 SLC22A12 TNF S100B RXRA S1PR5 SUV39H1 SOAT2 SLC1A2 S1PR2 SRD5A1 SLC2A1
